Paper: PMC6710906
Gene lists read by software from the paper's tables and supplementary files (Rummagene). Names were converted to human gene symbols, whatever the organism studied; row order is not kept.

Column: mmc1.docx-3-Table_S4_Blood_and_biopsy_scores_for_the_44_selected_gene_transcripts_used_for_biomarker_development_in_the_derivation_cohort_N_183
Caption: Supplementary material
Genes (42): CASP4, CCR3, CCR7, CD160, CD274, CD38, CD46, CFP, CLEC7A, CLU, CRTAM, CXCL10, CXCL11, CXCL9, CYLD, ETV7, FAS, FCGR1A, GBP1, GBP2, GBP4, GBP5, IFIH1, IFNG, IL15, ITGA2B, JAK2, KCNJ2, KLRC1, KLRC2, KLRD1, MAP2K5, MAP3K8, MRE11, SELP, SH2D1A, SLAMF7, STARD4, STX11, TAB2, TAP2, TIMP1
